Paper: PMC12765224
Gene lists read by software from the paper's tables and supplementary files (Rummagene). Names were converted to human gene symbols, whatever the organism studied; row order is not kept.

Column: VOP-29-0.nxml-TABLE_1-Gene; VOP-29-0.nxml-TABLE_2-Gene
Genes (16): ERBB2, HPRT1, GAPDH, ERBB4, TGFB2, EPGN, EREG, TGFBR2, TGFBR1, HBEGF, NRG1, EGFR, TGFB1, TGFB3, ERBB3, CCN2

Column: VOP-29-0.nxml-TABLE_3-Gene_symbol
Genes (22): KITLG, B9D2, HBEGF, EPGN, LEP, LEFTY2, IL17B, GREM2, VEGFC, CXCL8, RABEP1, TGFB1I1, CCL5, NRG1, FGF9, IL17A, CCL22, WNT5B, EREG, CCL20, WNT5A, CLCF1

Column: VOP-29-0.nxml-TABLE_4-Gene_symbol
Genes (12): GDF3, PSPN, TGFB2, WNT2, ANGPTL7, CLEC4G, LTA, IL1RN, WNT11, INHA, CCL4, CCN2
